Paper: PMC7723300
Gene lists read by software from the paper's tables and supplementary files (Rummagene). Names were converted to human gene symbols, whatever the organism studied; row order is not kept.

Column: LSA-2020-00869_TableS5.xlsx-Sheet1-Unnamed_2; LSA-2020-00869_TableS2.xlsx-Sheet1-Unnamed_2
Genes (19): ADO, ASL, ASNS, ASS1, BTD, CAD, CBS, CTH, DHODH, HIBADH, LAP3, MMUT, MTR, OAT, OTC, PYCR1, SLC15A1, TPI1, UMPS

Column: LSA-2020-00869_TableS1.xlsx-Sheet1-Unnamed_2
Genes (61): ABAT, ACADL, ADO, AGXT, AK5, ALDH4A1, ALDH5A1, AMDHD1, AQP8, AQP9, ASL, ASNS, ASS1, AUH, BCAT1, BCAT2, BTD, CAD, CBS, CS, CTH, DBI, DERA, DHODH, DTYMK, FH, FTCD, GALE, GALT, GBE1, GOT1, GRHPR, GUK1, HAL, HIBADH, HPRT1, LAP3, MMUT, MTHFD1, MTR, OAT, OTC, PGM2, PNP, PYCR1, RPE, SHMT1, SI, SLC15A1, SLC16A1, SLC25A19, SLC25A3, SLC25A6, SLC27A2, SLC29A2, SLC34A3, TPI1, TXNRD1, UMPS, UROC1, XDH
